Paper: PMC10584019
Gene lists read by software from the paper's tables and supplementary files (Rummagene). Names were converted to human gene symbols, whatever the organism studied; row order is not kept.

Column: iovs-64-13-15.nxml--Gene_Name
Caption: data with other LIM models in different species, including marmosets, guinea pigs, and chickens.33,37–40 **Table 2**  Significant DEGs and DEPs Overlapping With Known LIM MarkersPRSS56ADSS2AMOTL2DBPMEAF6RFC2UTP18TOMM6ENPP2CTNNA2ENO1GABRA2ACBD7CELF2COX17NCKAP1SCARB1CERS6NETO2PDIK1LATP1A2NASPTMEM109VipTmsb4x
Genes (23): ACBD7, ADSS2, AMOTL2, ATP1A2, CELF2, CERS6, COX17, CTNNA2, DBP, ENO1, ENPP2, GABRA2, MEAF6, NASP, NCKAP1, NETO2, PDIK1L, PRSS56, RFC2, SCARB1, TMEM109, TOMM6, UTP18
